Gene lists read by software from the paper's tables and supplementary files (Rummagene). Names were converted to human gene symbols, whatever the organism studied; row order is not kept.

Genes (5): ACKR2 DIO2 DIO3 MAB21L3 UBA7
Column: mmc1.docx-2-Unnamed_0
Caption: Multimedia component 1

Genes (5): ATP5PF F2 F3 F5 F7
Column: mmc1.docx-3-Unnamed_0
Caption: Multimedia component 1

Paper: PMC6323612
